Paper: PMC8457048
Source: Rummagene, which extracts columns of genes from supplementary tables. Genes are given as human symbols even where the study used another organism, and not in the table's order.

Column: Table_2.xlsx-Sheet1-Supplemental_Table_2_univariate_analysis_of_lipid_metabolism_relative_genes_in_survival_of_GC_patients
Caption: metabolism relative genes in GC patients by univariate Cox analysis (adjusted p-value <0.05) ( **Table S2**)  Click here for additional data file
Genes (25): DGKG, ALDH3A2, CPT1C, DGKI, ACADL, AGPAT4, ADH1B, ENPP6, CEL, ADH4, AKR1A1, ALDH9A1, CEPT1, AGPAT3, ACSBG2, ACADM, GLA, CRLS1, AKR1B1, GCDH, DGKB, ALDH7A1, CDIPT, CBR4, CPT2

Column: Table_2.xlsx-Sheet1-Unnamed_5
Caption: metabolism relative genes in GC patients by univariate Cox analysis (adjusted p-value <0.05) ( **Table S2**)  Click here for additional data file
Genes (24): PLPP3, PNPLA6, OLAH, SELENOI, OXSM, LIPG, PLA2G6, PLD1, PCYT1B, MGLL, PLA2G5, MOGAT1, GPAT4, UGT8, PLPP1, PTDSS1, PLA2G10, LPL, LCLAT1, PLA2G15, LPCAT3, PLA2G2F, MCAT, LPIN3

Column: Table_1.xlsx-Sheet1-Supplemental_Table_1_Gene-list_of_lipid_metabolism_pathways_from_KEGG
Caption: of 204 genes relative to lipid metabolism, extracted from KEGG dataset, are shown in **Table S1**  Click here for additional data file
Genes (27): LCLAT1, PLPP2, GPD1, PLPP3, GPAT2, AGPAT2, AGPAT4, GPAT4, PLPP4, ADPRM, GNPAT, MBOAT1, AGPAT1, AGPAT3, PLPP1, GPD1L, PLPP5, GPD2, DGKD, LPIN2, LPIN1, MBOAT2, AGPAT5, DGKZ, GPAM, LPIN3, GPAT3

Column: Table_1.xlsx-Sheet1-Unnamed_1
Caption: of 204 genes relative to lipid metabolism, extracted from KEGG dataset, are shown in **Table S1**  Click here for additional data file
Genes (27): ACER3, PLPP1, SMPD4, ACER2, CERK, CERS4, CERS2, SGMS1, SMPD3, SPTLC2, CERS6, SPTLC1, ACER1, KDSR, ASAH1, SMPD1, SGMS2, DEGS1, ENPP7, CERS3, SPTLC3, DEGS2, SMPD2, CERS1, PLPP3, CERS5, ASAH2

Column: Table_1.xlsx-Sheet1-Unnamed_2
Caption: of 204 genes relative to lipid metabolism, extracted from KEGG dataset, are shown in **Table S1**  Click here for additional data file
Genes (27): GK, GPAT3, AKR1B10, MBOAT2, MBOAT1, TKFC, GPAM, AGPAT3, GPAT2, AGPAT2, PLPP3, GLYCTK, AKR1A1, AGPAT5, ALDH2, GK2, GPAT4, LCLAT1, AKR1B1, ALDH3A2, PLPP1, AGPAT1, ALDH7A1, ALDH1B1, ALDH9A1, AGPAT4, PLPP2

Column: Table_1.xlsx-Sheet1-Unnamed_3
Caption: of 204 genes relative to lipid metabolism, extracted from KEGG dataset, are shown in **Table S1**  Click here for additional data file
Genes (26): PLA2G4F, PLA2G4C, SELENOI, PLA2G12A, PLA2G4B, PEDS1, PLA2G12B, PLA2G2C, PLA2G2A, CHPT1, PLA2G2E, PLA2G5, PLPP2, CEPT1, PLA2G4A, AGPS, PLA2G10, PLA2G3, PLA2G2D, PLA2G4D, PLPP3, PLA2G2F, PLA2G4E, PLPP1, PLA2G1B, UBE2V1

Column: Table_1.xlsx-Sheet1-Unnamed_4
Caption: of 204 genes relative to lipid metabolism, extracted from KEGG dataset, are shown in **Table S1**  Click here for additional data file
Genes (27): LCAT, ANGPTL4, LIPC, APOH, ABCA1, LDLRAP1, SOAT2, NCEH1, MYLIP, PLTP, LDLR, APOB, LIPG, SORT1, APOC1, LPL, ANGPTL8, ANGPTL3, CETP, APOA1, LPA, PCSK9, APOE, CD36, APOC2, SCARB1, SOAT1

Column: Table_1.xlsx-Sheet1-Unnamed_5
Caption: of 204 genes relative to lipid metabolism, extracted from KEGG dataset, are shown in **Table S1**  Click here for additional data file
Genes (27): MAOB, DAO, GCSH, GLYCTK, GRHPR, ALAS2, AMT, SHMT1, DLD, GAMT, PGAM2, PGAM1, AOC3, AGXT2, SHMT2, AOC2, ALAS1, GCAT, PSPH, AGXT, GATM, PGAM4, GLDC, PSAT1, PHGDH, BPGM, MAOA

Column: Table_1.xlsx-Sheet1-Unnamed_6
Caption: of 204 genes relative to lipid metabolism, extracted from KEGG dataset, are shown in **Table S1**  Click here for additional data file
Genes (27): PEX19, PEX11B, AMACR, MPV17L, PXMP2, MPV17, SLC25A17, PEX16, PEX10, ABCD3, PXMP4, PEX13, PEX26, PEX5L, PEX14, PEX7, PEX5, PEX12, HACL1, PHYH, PEX1, MPV17L2, PEX2, PEX11A, PEX6, PEX11G, PEX3

Column: Table_1.xlsx-Sheet1-Unnamed_7
Caption: of 204 genes relative to lipid metabolism, extracted from KEGG dataset, are shown in **Table S1**  Click here for additional data file
Genes (18): ACSL5, ACSBG1, FASN, ACSF3, ACACA, HSD17B8, MECR, OXSM, OLAH, ACACB, MCAT, ACSL6, ACSL4, ACSL1, HTD2, ACSL3, CBR4, ACSBG2

Column: Table_1.xlsx-Sheet1-Unnamed_8
Caption: of 204 genes relative to lipid metabolism, extracted from KEGG dataset, are shown in **Table S1**  Click here for additional data file
Genes (19): ELOVL5, TECR, TBCE, MECR, HADHB, HSD17B12, HADH, ELOVL2, ACAA2, ELOVL3, ELOVL1, ELOVL4, ELOVL6, THEM4, THEM5, HADHA, ELOVL7, ACOT7, ECHS1

Column: Table_1.xlsx-Sheet1-Unnamed_9
Caption: of 204 genes relative to lipid metabolism, extracted from KEGG dataset, are shown in **Table S1**  Click here for additional data file
Genes (17): CEL, LIPA, SC5D, CYP27B1, TM7SF2, KCNH6, EBP, CYP2R1, CYP51A1, CYP24A1, DHCR7, DHCR24, LSS, HSD17B7, BCAR1, NSDHL, FDFT1

Column: Table_1.xlsx-Sheet1-Unnamed_10
Caption: of 204 genes relative to lipid metabolism, extracted from KEGG dataset, are shown in **Table S1**  Click here for additional data file
Genes (27): CREB3, CREB3L4, ITPR3, GNA11, CREB5, PLCB1, ATF2, AGT, CREB1, PRKCA, AGTR1, PRKD1, ITPR2, CREB3L3, CREB3L2, PRKCG, CREB3L1, PRKD2, PRKD3, PRKCB, ATF4, PLCB4, PLCB2, ITPR1, GNAQ, PLCB3, PRKCE

Column: Table_1.xlsx-Sheet1-Unnamed_11
Caption: of 204 genes relative to lipid metabolism, extracted from KEGG dataset, are shown in **Table S1**  Click here for additional data file
Genes (27): ADCY9, ADCY3, PRKG1, PNPLA2, PRKG2, ADRB2, TSHR, ADCY8, ADCY5, ADCY2, NPR1, ABHD5, TSHB, ADRB1, NPPA, CGA, ADCY4, LIPE, ADRB3, PRKACG, ADCY1, ADCY6, PLIN1, PRKACB, GNAS, PRKACA, ADCY7

Column: Table_1.xlsx-Sheet1-Unnamed_12
Caption: of 204 genes relative to lipid metabolism, extracted from KEGG dataset, are shown in **Table S1**  Click here for additional data file
Genes (27): ACAT1, ACAA2, ACOX1, HADH, ACSBG1, ACADL, ACAA1, HADHA, ACAT2, ACSL3, CPT1B, GCDH, ACSL1, ACADS, ACSL5, ACSL6, ACADSB, ACOX3, ACSBG2, HADHB, ACADM, CPT1C, ECHS1, EHHADH, ACSL4, ACADVL, CPT1A

Column: Table_1.xlsx-Sheet1-Unnamed_13
Caption: of 204 genes relative to lipid metabolism, extracted from KEGG dataset, are shown in **Table S1**  Click here for additional data file
Genes (27): EGFR, RRAS, PDGFD, KRAS, PDGFC, PTPN11, SOS2, GAB2, SHC1, SHC3, PDGFRB, KIT, INS, EGF, GRB2, KITLG, PDGFRA, HRAS, PDGFB, SHC4, SOS1, MRAS, NRAS, PDGFA, INSR, GAB1, SHC2
